Gene lists read by software from the paper's tables and supplementary files (Rummagene). Names were converted to human gene symbols, whatever the organism studied; row order is not kept.

Genes (6): F2, STS, SERPINB1, NDUFB6, C4A, UCN2
Column: 41598_2025_Article_26908.nxml-Table_2-Drivers; 41598_2025_Article_26908.nxml-Table_3-Drivers

Paper: PMC12675490
